Paper: PMC7692067
Gene lists read by software from the paper's tables and supplementary files (Rummagene). Names were converted to human gene symbols, whatever the organism studied; row order is not kept.

Column: cancers-12-03147.nxml--Lipid_Classes
Caption: cells [209]. Other examples of the use of NSAIDs in melanoma are summarized in **Table 1**  Relationship between expression of lipid metabolism associated genes and prediction of melanoma patient outcomeFAACSL3CD36FAO (3 genes)FASNSCDSLSPHK1SterolsEicosanoidsPTGES
Genes (6): ACSL3, CD36, FASN, PTGES, SCD, SPHK1
